Gene lists read by software from the paper's tables and supplementary files (Rummagene). Names were converted to human gene symbols, whatever the organism studied; row order is not kept.

Genes (7): LOXL1 PTX3 TIMP1 SNCAIP SLC47A2 IGFBP2 LGALS3
Column: cmar-16-1109.nxml-Table_1-Gene_Name

Paper: PMC11382672
